Paper: PMC11976863 (part 2 of 2)
Source: Rummagene, which extracts columns of genes from supplementary tables. Genes are given as human symbols even where the study used another organism, and not in the table's order.

Column: pr4c00715_si_006.xlsx-Sheet1-Unnamed_2
Genes (2198): A1BG A2M A2ML1 AARS1 ABCA13 ABCB10 ABCD3 ABCE1 ABCF1 ABHD10 ABHD11 ABHD14A-ACY1 ABHD14B ABR ABRACL ACAA1 ACAA2 ACADVL ACAP2 ACAT1 ACAT2 ACE ACLY ACO1 ACO2 ACOT1 ACOT9 ACOX1 ACP1 ACP2 ACP5 ACP7 ACSF2 ACSL1 ACSL3 ACTB ACTC1 ACTG1 ACTL6A ACTN1 ACTN4 ACTR1A ACTR2 ACTR3 ACYP1 ACYP2 ADA2 ADAM10 ADAM9 ADAR ADGRE5 ADGRF5 ADGRG6 ADH1C ADH5 ADH7 ADIRF ADK ADO ADPGK ADPRS ADRM1 ADSL ADSS2 AFDN AFM AGA AGFG1 AGL AGPS AGR2 AGR3 AGRN AGT AHCY AHCYL1 AHNAK AHNAK2 AHSA1 AHSG AIF1 AIFM1 AIMP1 AIMP2 AK1 AK2 AK3 AK7 AKAP9 AKR1A1 AKR1B1 AKR1B10 AKR1C1 AKR1C2 AKR1C3 AKR7A2 ALAD ALCAM ALDH16A1 ALDH1A1 ALDH1A3 ALDH2 ALDH3A1 ALDH3A2 ALDH3B1 ALDH5A1 ALDH7A1 ALDH9A1 ALDOA ALDOC ALOX15 ALOX5 ALOX5AP ALPL ALYREF AMBP AMY1C ANG ANK1 ANK3 ANKFY1 ANKRD17 ANP32A ANP32B ANPEP ANXA1 ANXA11 ANXA2 ANXA3 ANXA4 ANXA5 ANXA6 ANXA7 ANXA8 AP1B1 AP1G1 AP1M1 AP1M2 AP2A1 AP2A2 AP2B1 AP2M1 AP3B1 AP3D1 APCS APEH APEX1 APIP APMAP APOA1 APOA2 APOA4 APOB APOBR APOC1 APOD APOE APOH APOL1 APOM APP APRT AQP5 ARCN1 ARF1 ARF4 ARF5 ARF6 ARFGEF1 ARFIP1 ARG1 ARHGAP1 ARHGAP18 ARHGDIA ARHGDIB ARL1 ARL3 ARL8B ARPC1B ARPC2 ARPC3 ARPC4 ARPC5 ARPP19 ARRB1 ARSA ARSB ASAH1 ASPSCR1 ASRGL1 ASS1 ATAD3A ATIC ATL3 ATOX1 ATP13A1 ATP1A1 ATP1B1 ATP2A2 ATP2B4 ATP5F1A ATP5F1B ATP5F1C ATP5F1D ATP5IF1 ATP5MF ATP5MG ATP5PB ATP5PD ATP5PO ATP6AP1 ATP6V1A ATP6V1B2 ATP6V1D ATP6V1E1 ATP6V1F ATP6V1G1 ATP6V1H ATRN AXL AZGP1 AZU1 B2M B3GNT3 B3GNT7 B4GALT1 BABAM1 BACC1 BAG1 BAG3 BAG6 BAIAP2 BANF1 BASP1 BAX BCAM BCAP31 BCAS1 BDH2 BID BIN2 BKGD BLK BLMH BLVRA BLVRB BPGM BPI BPIFA1 BPIFA2 BPIFB1 BPIFB2 BPNT1 BROX BSG BST1 BTD BTF3L4 BTN3A1 BUB3 C11orf58 C16orf89 C19orf33 C1QA C1QB C1QBP C1QC C1R C1RL C1S C1orf116 C1orf87 C2 C3 C4A C4B C4BPA C4orf33 C5 C6 C6orf132 C6orf58 C7 C8A C8B C8G C9 CA1 CA2 CA6 CAB39 CACYBP CADM4 CALM2 CALML5 CALR CALU CAMK2D CAMP CAND1 CANT1 CANX CAP1 CAP2 CAPG CAPN1 CAPN2 CAPN5 CAPN7 CAPNS1 CAPRIN1 CAPS CAPSL CAPZA1 CAPZA2 CAPZB CARD19 CARHSP1 CARS1 CASP14 CASP3 CASP8 CAST CAT CBR1 CBR3 CBX3 CBX5 CC2D1A CCAR1 CCDC124 CCDC170 CCDC40 CCDC6 CCL15 CCL18 CCL21 CCS CCT2 CCT3 CCT4 CCT5 CCT6A CCT7 CCT8 CD14 CD163 CD276 CD2AP CD38 CD44 CD46 CD47 CD55 CD5L CD63 CD68 CD74 CD81 CD82 CD9 CDA CDC37 CDC42 CDH1 CDKN1B CDV3 CEACAM1 CEACAM5 CEACAM6 CEACAM8 CEL CELF2 CES1 CETN2 CFAP161 CFAP20 CFAP45 CFAP52 CFD CFH CFHR1 CFI CFL1 CFP CGREF1 CHAD CHCHD2 CHCHD3 CHCHD5 CHD9NB CHI3L1 CHI3L2 CHID1 CHIT1 CHKB CHL1 CHMP4A CHMP4B CHORDC1 CIB1 CIRBP CKAP4 CKB CLEC3B CLIC1 CLIC6 CLINT1 CLIP1 CLN5 CLTA CLTB CLTC CLU CLXN CMAS CMBL CMPK1 CNBP CNDP2 CNN2 CNP CNPY2 CNPY3 CNTN1 COA6 COL14A1 COL6A1 COLGALT1 COMMD2 COMT COPA COPB1 COPB2 COPE COPG1 COPS3 COPS4 COPS5 COPZ1 CORO1A CORO1B CORO1C CORO7-PAM16 COTL1 COX17 COX4I1 COX5A COX5B COX6B1 COX7A2 CP CPD CPE CPLANE1 CPM CPNE1 CPNE2 CPNE3 CPPED1 CPQ CPSF6 CRABP2 CREG1 CRELD1 CRIP2 CRISP3 CRK CRKL CROCC CROCC2 CRTAC1 CRYL1 CRYM CRYZ CS CSDE1 CSF1 CSF1R CSK CSNK2A1 CSNK2A2 CSRP1 CST1 CST2 CST3 CST4 CST5 CST6 CSTA CSTB CTBP2 CTBS CTNNA1 CTNND1 CTSA CTSB CTSC CTSD CTSG CTSH CTSL CTSS CTSZ CTTN CUL3 CUTA CWC25 CXCL1 CXCL16 CXCL17 CXCL6 CYB5A CYB5B CYB5R1 CYB5R2 CYB5R3 CYBA CYBB CYC1 CYCS CYFIP1 CYP1A2 CYP27A1 CYRIB DAD1 DAG1 DAP DARS1 DAZAP1 DBF4 DBI DBNL DBT DCD DCTN1 DCTN2 DCUN1D1 DCXR DDAH1 DDB1 DDI2 DDOST DDT DDX1 DDX17 DDX39B DDX3X DDX6 DDX60 DECR1 DEFA1 DEFB1 DENND4C DENR DERA DFFA DHX15 DHX9 DIABLO DIAPH1 DLAT DLD DLG1 DLST DMBT1 DMTN DNAAF3 DNAAF5 DNAH12 DNAH5 DNAI1 DNAJA1 DNAJA2 DNAJA4 DNAJB1 DNAJB11 DNAJB13 DNAJB2 DNAJB4 DNAJB6 DNAJC3 DNAJC5 DNALI1 DNASE2 DNM2 DNPEP DNPH1 DOK2 DPCD DPP3 DPP4 DPP7 DPY30 DPYSL2 DPYSL3 DRG1 DSC1 DSC2 DSG1 DSP DSTN DTD1 DUSP3 DYDC2 DYNC1H1 DYNC1I2 DYNC1LI1 DYNC1LI2 DYNC2H1 DYNLL1 DYNLRB1 DYNLRB2 DYNLT1 ECH1 ECHDC1 ECHS1 ECI1 ECM1 EDF1 EEA1 EEF1A1 EEF1B2 EEF1D EEF1G EEF2 EFEMP1 EFHC1 EFHC2 EFHD2 EFNA1 EFTUD2 EHD1 EHD4 EIF1 EIF1AY EIF2AK2 EIF2S1 EIF2S2 EIF2S3 EIF3A EIF3B EIF3C EIF3D EIF3E EIF3F EIF3G EIF3H EIF3I EIF3J EIF3K EIF3L EIF3M EIF4A1 EIF4A2 EIF4B EIF4E EIF4EBP2 EIF4G1 EIF4G2 EIF4H EIF5 EIF5A EIF5B EIF6 ELANE ELAVL1 ELOB ELOC EMC1 EML2 EML4 ENAH ENKUR ENO1 ENO2 ENOPH1 ENPP3 ENPP4 ENSA EPB41 EPB41L1 EPB42 EPCAM EPDR1 EPHX1 EPPK1 EPRS1 EPS15 EPS15L1 EPS8 EPS8L1 EPS8L2 EPX ERAP1 ERGIC1 ERH ERI3 ERICH3 ERICH5 ERLEC1 ERLIN2 ERMP1 ERN1 ERO1A ERP29 ERP44 ESD ESYT1 ESYT2 ETF1 ETFA ETFB ETHE1 EVL EWSR1 EZR F11R F12 F13B F2 F5 FABP3 FABP4 FABP5 FABP6 FAF2 FAH FAHD1 FAM107B FAM120A FAM177A1 FAM3C FAM3D FAR1 FARSA FARSB FASN FBLN1 FBP1 FBP2 FBXO2 FBXO7 FBXW9 FCGBP FCGR1A FCGR3A FCGR3B FCN3 FCRL5 FDX1 FDXR FERMT3 FGA FGB FGG FGR FH FHL1 FIS1 FKBP15 FKBP1A FKBP2 FKBP3 FKBP4 FKBP5 FLII FLNA FLNB FLOT1 FLOT2 FMOD FN1 FNTA FOLR1 FRZB FSTL1 FTH1 FTL FUBP1 FUCA1 FUS FUT6 G3BP1 G3BP2 G6PD GAA GABARAPL2 GALC GALE GALM GALNS GALNT2 GALNT3 GALNT5 GALNT6 GALNT7 GANAB GAPDH GAPVD1 GARS1 GART GBP1 GBP6 GC GCA GCHFR GCLC GCLM GCN1 GCNT3 GDI1 GDI2 GFPT1 GFUS GGA1 GGCT GGH GIMAP4 GK GLA GLB1 GLG1 GLIPR2 GLO1 GLOD4 GLRX GLRX3 GLTP GLUD1 GLUL GM2A GMDS GMFG GMPPA GMPPB GMPR GMPR2 GNA11 GNA13 GNAI2 GNAI3 GNAS GNB1 GNB2 GNPDA1 GNPNAT1 GNS GOLM1 GOLM2 GORASP2 GOSR1 GOT1 GOT2 GP2 GPD1 GPD1L GPD2 GPI GPNMB GPRC5A GPX1 GPX3 GPX4 GRB2 GRHPR GRN GSDMB GSN GSPT1 GSR GSS GSTA1 GSTA2 GSTK1 GSTM1 GSTM2 GSTM3 GSTO1 GSTP1 GSTT1 GUSB GYG1 H1-0 H1-10 H1-2 H1-3 H1-4 H1-5 H2AC20 H2AZ2 H2BC15 H3C15 H4C8 H6PD HACD3 HADH HADHA HADHB HAGH HARS1 HBA1 HBA2 HBB HBD HBE1 HCK HCLS1 HDDC2 HDDC3 HDGF HDGFL2 HDGFL3 HDLBP HEBP1 HEBP2 HERC4 HEXA HEXB HGD HIBADH HIBCH HINT1 HK1 HK2 HK3 HLA-A HLA-B HLA-C HLA-DMA HLA-DMB HLA-DPA1 HLA-DPB1 HLA-DQA1 HLA-DQA2 HLA-DQB1 HLA-DRA HLA-DRB1 HLA-DRB4 HM13 HMGA1 HMGB1 HMGB2 HMGB3 HMGCL HMGN1 HMGN3 HMGN5 HNMT HNRNPA0 HNRNPA1 HNRNPA2B1 HNRNPA3 HNRNPAB HNRNPC HNRNPD HNRNPDL HNRNPF HNRNPH1 HNRNPH3 HNRNPK HNRNPL HNRNPLL HNRNPM HNRNPR HNRNPU HNRNPUL1 HNRNPUL2 HOOK1 HP HP1BP3 HPCAL1 HPR HPRT1 HPX HRG HSBP1 HSD17B10 HSD17B11 HSD17B12 HSD17B4 HSP90AA1 HSP90AB1 HSP90B1 HSPA1B HSPA2 HSPA4 HSPA4L HSPA5 HSPA6 HSPA8 HSPA9 HSPB1 HSPD1 HSPE1 HSPH1 HTRA1 HUWE1 HYOU1 HYPK IAH1 IARS1 IARS2 ICAM1 ICAM3 IDH1 IDH2 IDH3A IDS IDUA IFI30 IFIT3 IFITM2 IFT25 IFT27 IFT38 IFT54 IFT74 IFT80 IGF2R IGFBP2 IGFBP3 IGFBP5 IGFBP6 IGFBP7 IGLL1 IGLL5 IKBKG IL16 IL18 IL1RN IL6ST ILF2 ILF3 IMMT IMPA1 IMPDH2 IPO5 IPO9 IQGAP1 IQGAP2 ISG15 ISOC1 IST1 ITCH ITGA2 ITGAM ITGAX ITGB1 ITGB2 ITIH1 ITIH2 ITIH3 ITIH4 ITLN1 ITPA IVD JCHAIN JPT1 JPT2 JUP KARS1 KCNAB2 KCTD12 KDELR1 KHDRBS1 KHSRP KIF21A KIF5B KLB KLK1 KLK10 KLK11 KLK13 KLKB1 KNG1 KPNB1 KPRP KRT18 KTN1 KYNU LACRT LACTB LACTB2 LAIR1 LAMP1 LAMP2 LAMTOR5 LAP3 LARS1 LASP1 LCN1 LCN2 LCP1 LDHA LDHB LFNG LGALS1 LGALS3 LGALS3BP LGALS7 LGALS9 LGMN LHPP LIMA1 LIN7C LIPA LMAN1 LMAN2 LMNA LMNB1 LMNB2 LMO7 LOC102724971 LONP1 LPO LPP LRBA LRG1 LRP1 LRPAP1 LRPPRC LRRC25 LRRC46 LRRC47 LRRFIP1 LSP1 LSR LTA4H LTF LUC7L2 LUC7L3 LUM LXN LY6D LYN LYPD6B LYPLA1 LYZ LZIC LZTFL1 M6PR MACROH2A1 MAL2 MAN1A1 MAN2A1 MAN2B2 MANBA MANF MANSC1 MAP1A MAP1B MAP2K1 MAP4 MAPK1 MAPK1IP1L MAPRE1 MAPRE3 MARCKS MARCO MARS1 MAT2A MAT2B MATR3 MAVS MB MCTS1 MDH1 MDH2 MDK ME1 ME2 MECP2 MESD METAP1 MGLL MGMT MGST1 MGST3 MIA MIA3 MIF MINPP1 MISO1 MISP MIX23 MLEC MLF1 MLF2 MMP7 MMP8 MMP9 MNDA MOB1B MOGS MPI MPO MPP1 MPST MRC1 MSI2 MSLN MSMB MSN MSR1 MSRA MST1 MT-CO2 MT2A MTAP MTCH2 MTDH MTHFD1 MTPN MUC1 MUC16 MUC2 MUC4 MUC5AC MUC5B MUC7 MVP MX1 MYADM MYCBP MYDGF MYH14 MYH9 MYL1 MYL12B MYL6 MYO1B MYO1D MYO1E MYO1F MYO6 MYO7A MYOF NAAA NACA NAE1 NAGA NAGK NAGLU NAMPT NANS NAP1L1 NAP1L4 NAPA NAPRT NAPSA NARS1 NASP NCEH1 NCF1 NCF2 NCF4 NCKAP1 NCSTN NDRG2 NDUFAB1 NDUFB10 NDUFS2 NDUFS3 NDUFS5 NDUFV2 NDUFV3 NEB NEBL NECAP2 NECTIN4 NEDD4L NEDD8-MDP1 NEK9 NHERF1 NHERF2 NHLRC2 NHLRC3 NHSL3 NIBAN1 NIBAN2 NIF3L1 NIPSNAP2 NIPSNAP3A NIT1 NIT2 NME1 NME1-NME2 NME7 NME9 NMI NMT1 NNT NOMO2 NONO NPC2 NPEPL1 NPEPPS NPLOC4 NPM1 NPTN NQO1 NQO2 NR4A1 NRP1 NSF NSFL1C NT5C NT5C2 NT5C3A NT5E NUCB1 NUCB2 NUCKS1 NUCLEOLIN NUDC NUDT14 NUDT2 NUDT21 NUDT5 NUDT9 NUMA1 NUP210 NUP214 NUTF2 OAS2 OAS3 OCIAD1 ODAD1 ODAD3 ODAD4 OGDH OGFR OLA1 OLFM4 ORM1 ORM2 OS9 OSCAR OSCP1 OSTF1 OSTM1 OTUB1 OXR1 OXSR1 P2RX4 P4HB PA2G4 PABPC1 PACRG PACSIN2 PADI2 PAFAH1B1 PAFAH1B2 PAFAH1B3 PAICS PAK1 PAK2 PAM PAPSS1 PARK7 PARP1 PARP14 PARP4 PARP9 PARPBP PBLD PCBD1 PCBP1 PCBP2 PCCA PCK2 PCM1 PCMT1 PCNP PCOLCE PCYOX1 PCYT1A PCYT2 PDAP1 PDCD5 PDCD6 PDCD6IP PDE6D PDHA1 PDIA3 PDIA4 PDIA6 PDLIM1 PDLIM2 PDLIM4 PDLIM5 PDXDC1 PDXK PEA15 PEBP1 PEBP4 PECAM1 PEPD PEX14 PFDN4 PFDN6 PFKL PFKP PFN1 PFN2 PGAM1 PGD PGK1 PGLS PGLYRP1 PGLYRP2 PGM1 PGM2 PGM2L1 PGM3 PGRMC1 PGRMC2 PHB1 PHB2 PHF5A PHGDH PHPT1 PI3 PI4K2A PICALM PIGR PIK3IP1 PIN1 PIP PIP4K2A PIR PITHD1 PITPNA PITPNB PIWIL2 PKLR PKM PLAA PLAUR PLBD1 PLBD2 PLCG2 PLD3 PLEC PLEK PLG PLIN3 PLOD1 PLOD3 PLS1 PLS3 PLSCR1 PLTP PLXDC2 PLXNB2 PNLIPRP1 PNP PNPLA6 PNPO PODXL POLR2H PON1 POR PPA1 PPA2 PPCDC PPIA PPIB PPID PPL PPOX PPP1CB PPP1R12A PPP1R2 PPP1R7 PPP2CB PPP2R1A PPP2R2A PPP2R5A PPP3CA PPP3R1 PPP5C PPP6C PPT1 PRAM1 PRB1 PRB3 PRB4 PRCP PRDX1 PRDX2 PRDX3 PRDX4 PRDX5 PRDX6 PREP PRH2 PRKACA PRKAG1 PRKAR1A PRKAR2A PRKCSH PRKDC PRMT1 PRMT5 PRNP PROM1 PROS1 PRPS1 PRPS2 PRPSAP1 PRR15 PRR4 PRSS22 PRSS3 PRSS8 PRTN3 PSAP PSMA1 PSMA3 PSMA4 PSMA5 PSMA6 PSMA7 PSMB1 PSMB10 PSMB2 PSMB3 PSMB4 PSMB5 PSMB6 PSMB7 PSMB8 PSMB9 PSMC1 PSMC2 PSMC3 PSMC4 PSMC5 PSMC6 PSMD1 PSMD10 PSMD11 PSMD12 PSMD13 PSMD2 PSMD3 PSMD4 PSMD5 PSMD6 PSMD7 PSMD9 PSME1 PSME2 PSMF1 PSMG3 PSPH PTBP1 PTBP3 PTGES3 PTGR1 PTGR2 PTK2 PTMA PTN PTPA PTPN11 PTPN12 PTPN6 PTPRC PTPRJ PTPRN2 PTPRZ1 PTTG1IP PUF60 PURA PYCARD PYGB PYGL PYM1 QARS1 QDPR QNG1 QSOX1 RAB10 RAB11A RAB11FIP1 RAB14 RAB18 RAB1A RAB1B RAB21 RAB2A RAB35 RAB3D RAB5A RAB5C RAB6A RAB7A RAB8A RABGGTA RABL2B RAC1 RAC2 RACK1 RAD23A RAD23B RALB RALY RAN RANBP1 RANBP3 RAP1A RAP1B RAP2B RARRES1 RARS1 RAVER1 RBBP8NL RBBP9 RBKS RBM5 RBMX RBP4 RCC2 RCN1 RD3L RDX RECQL REEP5 RENBP RETN RETSAT RHAG RHOA RHOG RIDA RMDN3 RNASE1 RNASE2 RNASE3 RNASE4 RNASE6 RNASET2 RNF13 RNH1 RNPEP RO60 ROCK1 RP1 RPA1 RPA3 RPIA RPL10 RPL10A RPL11 RPL12 RPL13 RPL13A RPL15 RPL17-C18orf32 RPL18 RPL18A RPL19 RPL22 RPL23 RPL23A RPL26 RPL27 RPL27A RPL29 RPL3 RPL30 RPL32 RPL37A RPL38 RPL4 RPL5 RPL6 RPL7 RPL7A RPL8 RPL9 RPLP0 RPLP2 RPN1 RPN2 RPS10 RPS10-NUDT3 RPS11 RPS12 RPS13 RPS14 RPS16 RPS18 RPS19 RPS2 RPS20 RPS21 RPS24 RPS26 RPS27 RPS28 RPS3 RPS3A RPS4X RPS5 RPS6 RPS6KA1 RPS6KA3 RPS7 RPS8 RPS9 RPSA RRAD RRBP1 RSPH1 RSPH4A RSPH9 RTCA RTCB RTN1 RTN3 RTN4 RTRAF RUFY1 RUVBL1 RUVBL2 S100A1 S100A10 S100A11 S100A12 S100A13 S100A16 S100A4 S100A6 S100A7 S100A8 S100A9 S100B S100P SAE1 SAFB SAMD9L SAMHD1 SAMM50 SARNP SARS1 SASH3 SAXO6 SBSN SCARB2 SCCPDH SCFD1 SCGB1A1 SCGB2A1 SCGB3A1 SCGB3A2 SCIN SCP2 SCPEP1 SCRN1 SCRN2 SDC1 SDCBP SDF4 SDHA SDHB SEC13 SEC16A SEC22B SEC23A SEC23B SEC23IP SEC24B SEC24C SEC31A SEC62 SELENBP1 SELL SEPHS1 SEPTIN10 SEPTIN11 SEPTIN2 SEPTIN7 SEPTIN9 SERBP1 SERPINA1 SERPINA3 SERPINA4 SERPINA5 SERPINA6 SERPINA7 SERPINB1 SERPINB10 SERPINB12 SERPINB3 SERPINB4 SERPINB5 SERPINB6 SERPINB9 SERPINC1 SERPIND1 SERPINF1 SERPINF2 SERPING1 SERPINI1 SET SETD3 SF1 SF3A1 SF3B1 SF3B2 SF3B3 SF3B6 SFN SFPQ SFTPA1 SFTPB SFTPC SFTPD SFXN3 SGSH SGTA SH3BGRL SH3BGRL2 SH3BGRL3 SH3PXD2B SHTN1 SIAE SIRPA SKAP2 SLC15A2 SLC25A11 SLC25A12 SLC25A13 SLC25A24 SLC25A3 SLC25A4 SLC25A5 SLC25A6 SLC27A2 SLC27A3 SLC2A1 SLC34A2 SLC3A2 SLC44A1 SLC44A2 SLC44A4 SLC4A1 SLC4A3 SLC5A8 SLC6A14 SLC9A1 SLK SLPI SLTM SMARCC2 SMIM22 SMPDL3A SMS SNAP23 SNCA SND1 SNRNP200 SNRNP70 SNRPA SNRPB2 SNRPD1 SNRPD2 SNRPD3 SNRPE SNTB1 SNX2 SNX27 SNX3 SNX5 SNX6 SOD1 SOD2 SOD3 SON SORD SPA17 SPACA9 SPAG1 SPAG6 SPARCL1 SPART SPATA18 SPINT1 SPR SPRR1A SPRR2A SPRR3 SPTA1 SPTAN1 SPTB SPTBN1 SQOR SQSTM1 SRA1 SRGAP3 SRI SRP19 SRSF1 SRSF2 SRSF3 SRSF6 SRSF7 SSB SSH3 SSR4 ST13 ST6GAL1 ST6GALNAC1 STAM STARD10 STAT1 STAT3 STAT4 STAU1 STC1 STEAP1B STEAP4 STIM1 STING1 STIP1 STK24 STK33 STMN1 STMND1 STOM STOML2 STRAP STT3A STX12 STX2 STX3 STX7 STX8 STXBP2 SUB1 SUCLA2 SUCLG1 SUCLG2 SUGP1 SUGT1 SULT1A1 SUMF2 SUMO1 SUMO2 SUMO3 SUN2 SURF4 SUSD2 SVIL SWAP70 SYAP1 SYK SYNCRIP SYNGR2 TACC2 TACSTD2 TAF15 TAGLN2 TALDO1 TARDBP TARS1 TAX1BP3 TBC1D2 TBCA TBCB TBXAS1 TCEAL3 TCERG1 TCF12 TCIRG1 TCN1 TCOF1 TCP1 TCTN3 TEKT1 TERT TES TEX11 TF TFF1 TFF3 TFRC TGFBI TGM1 TGM2 TGM3 TGOLN2 THRAP3 THYN1 TIAL1 TIMP1 TIMP2 TIPRL TJP1 TJP2 TK2 TKFC TKT TLN1 TM9SF2 TM9SF3 TM9SF4 TMA7 TMC4 TMC5 TMED10 TMED2 TMED4 TMED7-TICAM2 TMED9 TMEM165 TMEM231 TMEM43 TMOD1 TMOD3 TMPO TMPRSS2 TMSB10 TMSB4X TMT1A TMX1 TNC TNPO1 TOLLIP TOM1 TOMM22 TOMM34 TOMM40 TP53BP1 TP53I3 TPD52 TPD52L2 TPI1 TPM1 TPM3 TPM4 TPP1 TPP2 TPPP TPPP3 TPR TPSAB1 TPT1 TRA2B TRADD TRIM21 TRIM25 TRPV2 TSN TSNAX TSPAN1 TSPAN19 TSPAN6 TSPAN8 TSPO TST TTC1 TTLL12 TTN TTR TUBA1A TUBA1B TUBA1C TUBAL3 TUBB TUBB2A TUBB4A TUBB4B TUFM TWF1 TWF2 TXN TXN2 TXNDC12 TXNDC17 TXNDC5 TXNL1 TXNL4A TXNRD1 TXNRD2 TYMP U2AF2 UAP1 UBA1 UBA52 UBA6 UBAP2L UBE2D3 UBE2I UBE2K UBE2L3 UBE2N UBE2V1 UBFD1 UBQLN1 UBR4 UBXN1 UCHL1 UCHL3 UFC1 UFD1 UFL1 UFM1 UGDH UGGT1 UGP2 UNC119B UNC93B1 UPF1 UPP1 UQCRC1 UQCRC2 UQCRFS1 UQCRH UROD USO1 USP14 USP15 USP5 USP8 USP9X VAMP3 VAMP8 VAPA VAPB VARS1 VASP VAT1 VBP1 VCL VCP VDAC1 VDAC2 VDAC3 VILL VIM VMO1 VPS13C VPS26A VPS29 VPS35 VPS36 VPS4B VSIG4 VSTM2L VTA1 VTI1B VTN VWA5A WARS1 WAS WASF2 WASHC2A WASHC4 WASHC5 WBP2 WDR1 WDR11 WDR44 WDR45B WDR54 WDR77 WFDC2 WFS1 WIPF1 WNK1 XPNPEP1 XPO1 XPO7 XRCC5 XRCC6 YARS1 YBX1 YBX3 YWHAB YWHAE YWHAG YWHAH YWHAQ YWHAZ ZG16B ZMPSTE24 ZNF185 ZNF207 ZNF428 ZSCAN5B ZSWIM9 ZW10 ZYX

Column: pr4c00715_si_011.xlsx-CM_vs_IC-Unnamed_1
Genes (54): AGPS AK9 ALOX5 ALPG ANXA5 APOC3 ATL3 ATP2A2 BLK CFAP57 CSF1 CYP27A1 DHRS9 ERLIN2 GP2 GPD2 HADHA HERC4 HLA-DRB1 HSD17B13 IARS2 LY6D LYPLA1 MAPRE3 MGST1 MRPL44 MYADM NCEH1 NDUFS3 PAICS PHB1 PHB2 PLEC PLSCR1 POR PPP2CB RABL2B RMDN3 SAMM50 SLC25A3 SLC27A2 SNRNP40 SQOR TBXAS1 TFRC TK2 TMEM43 TRIM25 TUFM UGGT1 UQCRC1 UQCRH VDAC3 VIM

Column: pr4c00715_si_011.xlsx-CM_vs_NIC-Unnamed_1
Genes (37): ABCD2 ACADVL AK1 ARHGAP30 ATP2A2 CARHSP1 CD276 CMPK1 DDOST DRC8 ENG GLUD1 HLA-A HLA-DPB1 HLA-DQA1 HLA-DRB1 HMGN3 HNRNPL IMMT ITGB1 JAML LILRB3 LMNB1 LMNB2 LRP1 MRC1 MSR1 NDUFAB1 PCYT1A PHPT1 PLEC PRDX5 PTPRC RPS5 SDHB UBE2G1 UBE2N

Column: pr4c00715_si_011.xlsx-IC_vs_NIC-Unnamed_1
Genes (19): CD63 COPS7B CXCL16 ERGIC1 FBLN1 HABP2 HNRNPL MACROH2A1 MST1 MUC5AC PSMD7 RAB21 RBMX RNASE3 RPA1 RTN4 SF1 TMA7 TSPAN1

Column: pr4c00715_si_012.xlsx-query2map-Unnamed_2
Genes (28): ABHD14A-ACY1 ACAA2 ADPGK ATP2A2 ATP5F1D C8G CD63 CSF1 CYB5R2 DDOST FLOT2 FMOD GLUD1 GPD2 HLA-A HLA-DPB1 HLA-DRA LMAN2 MST1 MT2A PRDX5 RENBP RPL29 RPS19 RPS5 SQOR TFRC VAPA
